Source: Rummagene, which extracts columns of genes from supplementary tables. Genes are given as human symbols even where the study used another organism, and not in the table's order.

Genes (10): CEBPA, AR, ESR1, E2F1, E2F4, EGR1, BACH1, CTCF, ETS1, EPAS1
Column: 13195_2023_1376_MOESM1_ESM.pdf-9-Transcription

Genes (11): GATA3, JUN, FOS, HNF1A, FOXA1, HNF4A, GATA2, IGF1R, FOXP1, HIF1A, MITF
Column: 13195_2023_1376_MOESM1_ESM.pdf-10-Unnamed_0

Genes (10): REST, NFE2L2, SP1, RUNX1, RARA, RB1, RBL2, PRDM14, SOX2, SMARCA4
Column: 13195_2023_1376_MOESM1_ESM.pdf-11-Unnamed_0

Genes (10): STAT1, ZNF263, YY1, TAL1, SPI1, TFAP2C, TRIM28, TBP, VDR, TP53
Column: 13195_2023_1376_MOESM1_ESM.pdf-12-Unnamed_0

Genes (9): EGFL8, AGPAT1, GPSM3, ZNF311, MICB, PPT2, RNF5, AGER, PBX2
Column: 13195_2023_1376_MOESM1_ESM.pdf-22-HLA-F

Genes (7): HLA-A, HLA-DRA, HLA-E, HLA-G, HFE, HLA-DMA, HLA-DMB
Column: 13195_2023_1376_MOESM1_ESM.pdf-24-Unnamed_0

Paper: PMC10799499
